Paper: PMC11976395
Source: Rummagene, which extracts columns of genes from supplementary tables. Genes are given as human symbols even where the study used another organism, and not in the table's order.

Column: sxaf004_suppl_supplementary_materials.pdf-15-Unnamed_0
Genes (13): EGR4, EN1, FOSB, FOXA2, FOXG1, GAPDH, HOXA2, LMX1A, OTX2, PITX2, SHH, TH, WNT1
